Paper: PMC7733879
Gene lists read by software from the paper's tables and supplementary files (Rummagene). Names were converted to human gene symbols, whatever the organism studied; row order is not kept.

Column: mmc2.xlsx-Sheet1-Cytokine_1
Caption: Data S1. Prior Experimental Validation for Network Edges of Subjects A and CFor each edge in the interaction networks inferred for subjects A and C (pictured in Figures S4 and S6), we searched the literature for previous validation of that interaction. Summary statistics are provided in Results—Network Validation. Each edge is comprised of two nodes (cytokines). If the third column is empty (equivalently, the row highlighted), then no validating study was found for that edge, representing either a false positive or a heretofore-unknown relationship. Otherwise, a link is provided to the study supporting the interaction
Genes (39): IL27, TNF, IL9, IL21, IL1A, IL13, IL15, IFNG, TNFSF10, KITLG, CCL5, NGF, IL1B, EGF, IL4, CSF3, TPO, CCL4, CCL7, IL2, VEGFD, BDNF, IL31, ICAM1, VEGFA, IL10, IFNB1, FGF2, IL7, TGFA, IL5, CXCL8, IL22, FASLG, IL17F, IL6, LIF, SERPINE1, CSF1

Column: mmc2.xlsx-Sheet1-Cytokine_2
Genes (40): IL15, CXCL8, IL1B, IL21, TPO, NGF, CCL5, IL5, IL27, SERPINE1, FASLG, IFNG, IFNB1, IL7, EGF, IL1A, BDNF, IL17F, TGFB1, IL2, TNF, FGF2, IL13, VEGFD, IL4, CCL7, LTA, IL6, CSF3, IL10, TGFA, CSF1, IL31, VEGFA, IL22, KITLG, IL9, TNFSF10, CCL4, LIF
